Paper: PMC10014830
Source: Rummagene, which extracts columns of genes from supplementary tables. Genes are given as human symbols even where the study used another organism, and not in the table's order.

Column: 41598_2022_23062_MOESM1_ESM.xlsx-Sheet1-List_of_differentially_expressed_genes
Caption: were downregulated in the septic group (Fig. 1B). All DEGs can be seen in "**Appendix**  Supplementary Information
Genes (942): ABCA13 ABCB1 ABCB11 ABHD12B ACER3 ACOX2 ACSL1 ADAM12 ADAM9 ADAMTS1 ADAMTS10 ADAMTS2 ADAMTS3 ADGRB2 ADGRD1 ADGRD2 ADGRE1 ADGRG1 ADGRG2 ADGRG3 ADM ADORA1 AEBP1 AFF3 AGAP1 AGFG1 AHSP AIM2 AJAP1 AK5 AKAP12 ALDH1A2 ALOX15 ALOX5AP ALPL AMIGO1 AMOT AMPH ANKRD22 ANKRD34B ANKRD9 ANKUB1 ANLN ANOS1 ANXA1 ANXA3 AP3B2 APBA2 APBB1 APMAP AQP9 ARG1 ARG2 ARHGAP24 ARHGAP29 ARHGAP39 ARHGEF17 ARHGEF25 ARHGEF4 ARK2C ARMC12 ARPP21 ASCL5 ASPH ASPM ASPNAT ATP11B ATP1A3 ATP2C2 ATP5MJ ATP8B4 ATP9A AUNIP AURKB AUTS2 AZU1 B3GNT5 B4GALT5 BACH2 BASP1 BATF2 BCAT1 BCL11B BCL2A1 BCL2L15 BCL6 BCL9L BEX1 BIRC5 BLOC1S1 BMAL2 BMP2 BMX BNC2 BOK BPI BST1 BUB1 BUB1B BUB1B-PAK6 C10orf71 C11orf91 C11orf97 C19orf38 C1QA C1QB C1QC C1orf226 C2CD4B C3AR1 C5orf47 C8B C8orf88 C9orf152 CA1 CA12 CA3 CA4 CACNA1E CACNA2D2 CACNG6 CAMK2N1 CAMP CAPN13 CARD6 CARNS1 CASP5 CATIP CBS CC2D2A CCDC141 CCDC187 CCIN CCM2L CCNA1 CCNA2 CCNB2 CCNB3 CCNE2 CCR6 CD160 CD163 CD163L1 CD177 CD1C CD1E CD207 CD24 CD247 CD248 CD274 CD300H CD300LD CD59 CD63 CD96 CDC25A CDC25C CDC45 CDC6 CDCA2 CDCA5 CDH3 CDH6 CDHR3 CDK1 CDKN2C CDKN3 CDT1 CEACAM1 CEACAM6 CEACAM8 CEBPE CENPA CENPW CEP126 CEP55 CFAP298-TCP10L CFAP97D2 CHAD CHIT1 CHMP4C CKAP2L CKAP4 CKLF CLDN11 CLDN18 CLEC1B CLEC4D CLEC4F CLEC5A CLIC1 CLXN CMBL CMTM4 CNGA4 CNGB1 CNIH4 CNTNAP2 COBL COL10A1 COL17A1 COL5A1 COL5A3 COL6A1 COL6A2 COLGALT2 COLQ COX7A2 CPE CR1 CR2 CREB3L1 CREG1 CRISP2 CRISP3 CSGALNACT2 CST7 CSTA CTSG CUX2 CXCR5 CYP19A1 CYP1A1 CYP1B1 CYP26A1 CYP2E1 CYP46A1 CYSTM1 CYYR1 DAAM2 DACH1 DBNDD1 DCAF4L1 DCANP1 DCHS1 DCHS2 DDAH2 DDIAS DEFA1 DEFA1B DEFA3 DEFA4 DEGS2 DEPDC1 DEPDC1B DGKK DHRS3 DHRS9 DISP3 DKK3 DLC1 DLG5 DLGAP5 DNAAF1 DNASE1L3 DOC2B DPY19L3 DRAM1 DRC2 DSC1 DSC2 DSCAML1 DSCC1 DUSP2 DYNLT1 DYNLT5 DYSF DYTN DZIP1L E2F1 E2F7 E2F8 EBF4 ECHDC3 ECSCR EDAR EDNRB EEF1A2 EEIG1 EFR3B EHF ELANE ELOVL4 EMILIN2 ENHO ENPP5 ENTPD7 EPHA1 EPHA2 EPHA4 EPHX2 ERBB2 ERBB3 ERFE ERG ERLIN1 ESCO2 ESPL1 ETNK2 ETS2 EXO1 EXOSC4 EXT1 F12 F5 F7 FABP2 FAM110B FAM151B FAM20A FAM89A FAP FAT4 FBLN2 FBN1 FBXL5 FBXO43 FCAR FCER1A FCER1G FCER2 FCGBP FCGR1A FCMR FCRL3 FCRL6 FEZ1 FFAR3 FGD4 FGF13 FGF9 FGFR2 FIGN FKBP5 FLOT1 FLT3 FLVCR2 FOLR3 FOSB FOXC1 FOXD4L3 FOXJ1 FOXM1 FRMPD3 FSBP FSIP2 FSTL4 FUT7 FXYD7 FZD9 G0S2 GAB4 GABRR2 GADD45A GAL3ST4 GALNT14 GATA2 GATA6 GCA GCKR GCNT4 GDF10 GDF15 GGH GINS2 GJB6 GK GLDN GLI3 GLP1R GNG10 GNLY GPA33 GPM6A GPR141 GPR160 GPR17 GPR25 GPR27 GPR84 GRB10 GRIK4 GXYLT2 GYG1 H1-5 H2AC12 H2AC13 H2AC14 H2AC16 H2AC4 H2AC7 H2BC13 H2BC14 H2BC17 H2BC3 H3C12 H3C14 H3C15 H3C2 H3C3 H3C7 H3C8 H4C13 HBD HBE1 HEY2 HGF HIP1R HJURP HK3 HLA-DOA HLA-DQA1 HMGB2 HMGB3 HMMR HORMAD1 HP HPCAL4 HPD HPGD HPN HROB HS3ST5 HSD3B7 HSF2BP HTR3A HTR6 HTRA3 ICAM5 ID1 IFITM3 IFNGR1 IGF1 IGFBP2 IGSF22 IGSF23 IL10 IL12RB2 IL18R1 IL18RAP IL1R1 IL1R2 IL23R IL27 IL2RB INAVA INHBA INSC IRAK3 IRX6 ISM1 ITGA7 ITGA9 ITPKC JCHAIN JUP KCNA5 KCNE1 KCNE5 KCNG1 KCNG2 KCNH7 KCNK10 KCNK5 KCNMA1 KDF1 KIAA0825 KIAA1671 KIF11 KIF19 KIF1B KIF20A KIF4A KIFC1 KIR2DL2 KIR2DS1 KIR2DS2 KIRREL3 KL KLF14 KLHDC7A KLHL2 KLHL3 KLRC1 KLRC4-KLRK1 KLRF1 KLRG1 KREMEN1 KRT5 KRT73 KRT86 L1CAM LAMA2 LAMB3 LAMTOR5 LCN2 LCNL1 LDHA LGALS9B LGR6 LHFPL6 LHX4 LILRA4 LILRA5 LILRA6 LIM2 LIN7A LINGO2 LIPN LOC102723475 LOXL1 LPCAT2 LRFN2 LRG1 LRP1B LRRC26 LRRC36 LRRC43 LRRC70 LRRN1 LRRN3 LSMEM1 LTBP3 LTF LTK LY6G6C LY96 LYVE1 MAB21L3 MACIR MAFG MAGEE1 MANSC1 MAOA MAOB MAP2K6 MAPK14 MATK MCC MCEMP1 MCM10 MCTP1 MCTP2 MEIKIN MERTK METTL24 METTL9 MGAM MGAM2 MGST1 MKNK1 MLNR MLXIPL MMP23B MMP27 MMP28 MMP8 MMP9 MMRN1 MORN3 MPO MPP2 MPPED2 MROH6 MS4A3 MS4A4A MUC1 MUC12 MUC4 MXRA8 MYBL1 MYBPC2 MYBPHL MYL6 MYO10 MYRFL MZB1 N4BP3 NAIP NAMPT NCALD NCAM1 NCAPG NCKAP5 NCR3 NDST3 NDUFB1 NDUFB3 NECAB1 NECTIN2 NEDD4 NELL2 NFASC NFIL3 NGF NINL NIPAL4 NLGN2 NLRC4 NME8 NMNAT2 NMT2 NMUR1 NNMT NOG NOS1AP NOTCH4 NPBWR1 NPTXR NR1D1 NR2E1 NR3C2 NRCAM NRN1 NRP1 NSG1 NSG2 NSUN7 NT5E NTN5 NTNG1 NTRK3 NTSR1 NXF3 NXPH4 OBSCN OIT3 OLAH OLFM1 OLFM4 OLR1 OMG OOSP1 OPLAH OR2T10 OR4F16 OR52B2 OR52L1 ORM1 OSBPL10 OSCAR OSM OVCH1 P2RY11 P3H2 PACSIN1 PADI4 PARVA PAX3 PAX5 PCLAF PCOLCE2 PCSK9 PDE6H PDE9A PDGFC PDGFRB PDSS1 PDZD4 PDZD7 PFKFB2 PFKFB3 PGD PGF PGLYRP1 PGLYRP2 PGS1 PI3 PIANP PID1 PIERCE2 PIMREG PIR PITX1 PIWIL4 PKD1L3 PLAAT5 PLAU PLB1 PLBD1 PLD4 PLEKHH2 PLLP PLPP3 PLPPR3 PLPPR4 PLSCR1 PLSCR2 PLSCR4 PLVAP PLXDC1 PNMA3 PNPLA1 PNPLA7 PODN PPARG PPP1R3D PRAG1 PRDM5 PRF1 PRG2 PRICKLE2 PROK2 PROX2 PRR16 PRRT4 PRSS22 PRSS35 PRTN3 PRUNE2 PSTPIP2 PTCH1 PTGDR PTGDS PTGES PTGFR PTGR1 PTPRK PTPRS PTX3 PYCR1 PYGL QPCT RAB13 RAB20 RAB32 RAB5IF RAP1GAP RCVRN RETN RGL4 RGS16 RHAG RNASE1 RNASE2 RNASE3 RNF224 ROBO1 ROBO3 ROM1 ROPN1L ROR2 RORC RPH3A RRM2 RSPH9 RSPO3 RTKN S100A12 S100A6 S100A8 S100A9 S100P S1PR5 SALL2 SAMD3 SAMSN1 SCARA5 SCN1B SCN2B SCN4A SCN5A SCN9A SDC1 SDK2 SEMA5A SEMA6B SERINC2 SERPINB1 SERPINB10 SERPINB2 SERPINC1 SEZ6L SGCD SH2D1B SH3PXD2B SHANK1 SHCBP1 SHOC1 SHOX2 SHROOM4 SIAH3 SIGLEC5 SIPA1L2 SLC10A2 SLC12A3 SLC16A11 SLC1A2 SLC1A3 SLC1A7 SLC22A13 SLC22A14 SLC22A4 SLC26A8 SLC28A3 SLC2A3 SLC2A5 SLC35F3 SLC37A3 SLC4A10 SLC4A3 SLC4A4 SLC51A SLC6A19 SLC7A11 SLC7A3 SLCO2B1 SLCO4A1 SLCO4C1 SLITRK5 SLPI SMARCD3 SMIM1 SMIM34 SMOC1 SMPDL3A SNED1 SOCS3 SORT1 SOX13 SPATA1 SPATC1 SPIB SPOCK2 SPON1 SPON2 SPTLC3 SRGN SRPK1 ST6GALNAC3 STARD9 STBD1 STOM STOX2 SUCNR1 SULT1B1 SYBU SYCP2 SYDE1 SYN1 SYN2 TAAR1 TACSTD2 TARM1 TAS2R38 TAS2R40 TBC1D8 TCF7 TCL1A TCN1 TDRD9 TEAD2 TEF TENM4 TFF3 TG TGFA TGFBR3 TICRR TIFA TIFAB TIMP4 TIPE3 TK1 TLE2 TLR4 TLR5 TMC2 TMEM119 TMEM132E TMEM165 TMEM255B TMEM45A TMEM52B TMEM54 TMEM92 TMIGD3 TMT1B TMTC1 TNFAIP6 TNFRSF21 TNK1 TNR TOP2A TP53I11 TP53I3 TPST1 TPX2 TRABD2A TREML4 TRHDE TRIM49 TRIM49D1 TRIM55 TRIM71 TRIP13 TRIQK TRPM2 TSPEAR TSPO TTK TUB TUNAR TWIST2 TXN TYMS UBE2C UBE2T UCHL1 UGCG UHRF1 UNC5A UPB1 UPP1 UPP2 USP17L15 USP17L21 VIPR2 VNN1 VNN2 VSIG4 VSTM1 WFDC1 WNT3 WNT7A WSB1 XCR1 XKR3 ZDHHC19 ZDHHC20 ZFR2 ZMAT4 ZNF135 ZNF438 ZNF469 ZNF541 ZNF608 ZNF683 ZNF705A ZNF860 ZWINT
